Source: Rummagene, which extracts columns of genes from supplementary tables. Genes are given as human symbols even where the study used another organism, and not in the table's order.

Genes (76): CCL13 CCL20 CCNE1 CCNG1 CCNG2 CD109 CD276 CD300A CD36 CD47 CD55 CD59 CD9 CSF1 CXCL10 CXCL5 CXCR4 IFI16 IFI27 IFI35 IFI44 IFI44L IFI6 IFIH1 IFIT2 IFITM1 IFNGR2 IFRD1 IL11RA IL13RA1 IL18 IL1A IL1R2 IL1RAP IL1RN IL22RA1 IL27 IL2RA IL2RG IL34 IL4R IL6ST IL7 ILDR2 IRAK2 IRAK3 IRAK4 IRF1 IRF6 IRF9 ITGA3 ITGA5 ITGA6 ITGAM LGALS3 NOS1 NOSIP PCNA PDCD4 PDCD6IP PDE3B PDE8A STAT1 STAT2 TGFB1 TGFB2 TGFBR1 TGFBR3 TNFAIP2 TNFAIP6 TNFRSF10D TNFRSF21 TNFSF10 TNFSF11 TNIK TNIP2
Column: jciinsight-10-174264-s248.xlsx-Table_S3-Table_S3_Signatures_of_major_pathways_and_the_specific_consistent_gene_components; jciinsight-10-174264-s248.xlsx-Table_S3-Unnamed_1

Genes (460): A1CF ABAT ABHD12 ABHD14B ABHD2 ABHD3 ABHD8 ACACB ACADL ACADM ACADS ACADSB ACADVL ACAT1 ACAT2 ACBD3 ACER3 ACO1 ACOT9 ACOX2 ACOX3 ACSL3 ACSL5 ACSM3 ACSS1 ACY3 ADAD2 ADCY1 ADCY5 ADCY7 ADCY9 ADHFE1 ADSS2 AFMID AGA AGPAT4 AGPAT5 AGPS AHCYL1 AKR7A3 ALAD ALDH1A1 ALDH1L1 ALDH1L2 ALDH3A2 ALDH5A1 ALDH6A1 ALDH9A1 ALDOA ALG14 ALG2 ALG9 ALOX5 ALOX5AP AMD1 AMPD3 AOX1 ARSL ASNS ASPA ASPNAT ATIC ATP13A2 AUH B3GALNT2 B3GALT1 B3GNT3 B3GNT5 B4GALT4 B4GALT5 BCAT2 BCKDHB BLVRA BPGM BPHL BPNT1 BST1 BTD C1GALT1 CA11 CA4 CA7 CA9 CANT1 CAT CDA CDO1 CDS1 CEL CERK CHDH CHID1 CHKA CHST11 CHST8 CHST9 CHSY3 CKB CLYBL COMTD1 COQ10A COQ10B COX10 COX6A2 CP CPOX CPT2 CRAT CSGALNACT2 CTH CYB5A CYB5B CYB5D1 CYB5D2 CYB5R2 CYP1A2 CYP27C1 CYP2C18 CYP2C9 CYP2E1 CYP2S1 CYP39A1 CYP46A1 CYP4F3 CYP4V2 CYP7B1 DAGLB DCT DCXR DDAH2 DDC DDOST DECR1 DECR2 DGKH DGKI DGKZ DGUOK DHCR24 DHCR7 DHFR DHRS12 DHRS9 DHTKD1 DIO2 DPEP1 DPM3 DPYSL3 DTYMK DUOX1 DUOX2 EBP ECHDC2 ECHDC3 ELOVL2 ELOVL6 ENO1 ENO2 ENOX1 ENPP1 ENPP5 ENTPD1 ENTPD3 EPHX1 EPHX2 ETFDH ETNK1 FA2H FAAH FAHD2A FAR2 FBP2 FDPS FDX1 FHIT FTCD FUT1 FUT2 FUT3 FUT8 FXN G6PC2 G6PC3 GAD1 GAD2 GALC GALE GALK1 GALNT10 GALNT11 GALNT12 GALNT17 GALNT3 GALNT6 GALNT9 GALT GAMT GAPDH GART GATM GCAT GCLC GCNT3 GCNT4 GDA GDPD3 GDPD5 GFUS GGT6 GGT7 GLA GLS2 GLYAT GLYCTK GNE GNMT GNPTAB GNPTG GNS GPD1 GPD1L GPD2 GPHN GPT GPT2 GPX1 GPX2 GPX8 GSS GSTA1 GSTA3 GSTA4 GSTO1 GSTZ1 GUCY1A2 GYG1 GYS1 HAAO HACL1 HADH HADHA HADHB HAGH HCCS HEXD HK1 HK2 HKDC1 HMGCLL1 HMGCR HMGCS1 HPGD HPSE HS3ST1 HS3ST3A1 HS6ST1 HS6ST2 HS6ST3 HSD11B1L HSD17B4 HSD17B6 HSD17B8 HSDL2 HYI IDH1 IDS IMPA2 IMPDH2 INPP4B INPP5F INPP5J IP6K3 ISCA1 ISYNA1 KL KLB KYNU LDHA LDHB LIPE LIPG LIPH LIPJ LPCAT1 LPCAT2 LPCAT4 LSS LYZ MAN1A1 MAN1A2 MAN2A1 MAN2A2 MANBAL MAOA MAT1A MBOAT1 MBOAT2 MCCC1 MCEE MGAT4A MGAT4B MGAT4C MGLL MICAL2 MIOX MLYCD MMAB MOCOS MOCS1 MOCS2 MPI MSRA NADSYN1 NAGA NAGLU NDST1 NDUFAF2 NDUFB1 NDUFB11 NDUFS7 NDUFV3 NEU4 NMNAT3 NNMT NOS1 NOX4 NPL NPR1 NPR3 NQO1 NSDHL NT5DC1 NT5DC2 NT5E NT5M NUDT11 NUDT14 NUDT16 NUDT7 NUDT9 OAS1 OAS2 OAS3 OASL OGDHL OGFOD1 OGFOD2 OTC OXA1L PAICS PAPSS2 PCCA PCCB PCK2 PCYT1B PDE10A PDE2A PDE3B PDE8A PDE8B PDHA1 PEMT PFKP PGK1 PGM2 PGM2L1 PGM3 PHGDH PHYH PHYHD1 PIGH PIGL PIGP PIK3C2B PIP5KL1 PIPOX PLA2G15 PLA2G1B PLA2G4A PLA2G6 PLA2G7 PLAAT3 PLCB1 PLCE1 PLCL2 PLCXD3 PLD5 PNLIPRP1 PNLIPRP2 PNPLA2 PNPLA3 PNPLA7 POFUT4 POMT1 PON2 PON3 PRDX1 PRDX2 PRDX3 PRDX4 PRODH2 PRPS2 PTDSS2 PTGES PTGES3 PTGR3 PTGS2 PYGB PYROXD1 QDPR QPRT RDH12 RPE RRM2 SARDH SAT1 SAT2 SCCPDH SCD5 SDR16C5 SDR39U1 SGMS1 SGMS2 SGPL1 SGPP2 SGSH SMPDL3B SMS SORD SPTLC2 SQLE SQOR SRD5A3 SRM ST3GAL1 ST3GAL4 ST6GAL2 ST6GALNAC1 ST6GALNAC4 ST6GALNAC6 STS SUCLG1 SULF1 SULF2 SULT1C2 TALDO1 THEM4 TM7SF2 TPI1 TPO TXNRD1 TYMS UCK1 UEVLD UPP1 UXS1 VKORC1 VKORC1L1 WWOX XYLT1
Column: jciinsight-10-174264-s248.xlsx-Table_S3-Unnamed_4; jciinsight-10-174264-s248.xlsx-Table_S3-Unnamed_5

Genes (45): ANAPC13 ANAPC5 BUB1 BUB1B BUB3 CCNA2 CCNB1 CCNB2 CCND2 CCNE1 CDC20 CDC23 CDC25B CDC25C CDC6 CDC7 CDK1 CDK2 CDK7 CDKN2B CHEK1 DBF4 E2F3 GADD45G GSK3B HDAC1 MAD2L1 MAD2L2 MCM2 MCM3 MCM4 MCM6 MYC ORC2 PCNA PTTG1 RAD21 SFN SMAD3 TGFB1 TGFB2 TP53 TTK YWHAB YWHAZ
Column: jciinsight-10-174264-s248.xlsx-Table_S3-Unnamed_8; jciinsight-10-174264-s248.xlsx-Table_S3-Unnamed_9

Genes (30): ARID1B BRCA1 CITED2 CITED4 CXXC1 DNMT1 EZH2 H1-5 H2AC6 H2BC21 H2BC5 H4C8 HDAC1 HELLS IDH1 ING3 ING5 KAT2B KDM1B KDM2A KDM3A KDM4C KDM5B KDM8 KMT2D MBD1 PHF7 SIRT2 SIRT3 SMARCA4
Column: jciinsight-10-174264-s248.xlsx-Table_S3-Unnamed_12; jciinsight-10-174264-s248.xlsx-Table_S3-Unnamed_13

Genes (228): ABCA12 ABCA13 ABCA3 ABCA5 ABCA8 ABCC1 ABCC2 ABCC3 ABCC5 ABCG1 ANKH AQP2 AQP5 AQP8 AQP9 ATP10A ATP10B ATP11A ATP11B ATP1A2 ATP1B2 ATP2A2 ATP2A3 ATP2B4 ATP2C1 ATP2C2 ATP4A ATP5F1A ATP5F1D ATP5MC2 ATP5MG ATP5PF ATP6V0D2 ATP6V1D ATP6V1E1 ATP7A ATP8A1 CACNA1G CACNA1I CACNA2D2 CACNB2 CACNB3 CACNB4 CACNG8 CFTR CHRNA4 CHRNA5 CHRNB1 CHRNB3 CLCC1 CLCN1 CLCN2 CLIC1 CLIC3 CTNS GABRP GLRB GRIA1 GRIA4 GRIK5 HCN1 HEPH ITPR3 KCNA10 KCNA2 KCNAB1 KCNC3 KCND2 KCNE3 KCNF1 KCNH1 KCNH2 KCNH3 KCNH6 KCNJ16 KCNJ2 KCNJ5 KCNJ8 KCNK1 KCNK12 KCNK16 KCNK17 KCNK3 KCNN2 KCNN4 KCNQ1 KCNQ2 KCTD10 KCTD11 KCTD16 KCTD17 KCTD2 KCTD5 MCOLN3 MPC1 NPC1 P2RX1 PCTP RHBG RYR2 SCN2B SCN4B SCN9A SCNN1A SFXN1 SFXN2 SFXN3 SFXN4 SLC12A2 SLC12A7 SLC13A3 SLC15A4 SLC16A1 SLC16A10 SLC16A11 SLC16A4 SLC16A5 SLC16A6 SLC16A7 SLC17A4 SLC17A7 SLC1A1 SLC1A2 SLC1A4 SLC20A1 SLC22A15 SLC22A17 SLC22A3 SLC23A1 SLC24A3 SLC25A12 SLC25A13 SLC25A15 SLC25A18 SLC25A20 SLC25A22 SLC25A24 SLC25A25 SLC25A3 SLC25A34 SLC25A35 SLC25A38 SLC25A4 SLC25A42 SLC25A45 SLC25A5 SLC25A6 SLC26A9 SLC29A4 SLC2A1 SLC2A11 SLC2A2 SLC2A3 SLC2A8 SLC30A2 SLC30A7 SLC30A8 SLC33A1 SLC34A3 SLC35A1 SLC35A2 SLC35C1 SLC35F1 SLC35F2 SLC35G1 SLC37A1 SLC37A4 SLC38A10 SLC38A3 SLC38A4 SLC38A5 SLC38A6 SLC39A1 SLC39A10 SLC39A11 SLC39A14 SLC39A3 SLC39A5 SLC39A8 SLC3A1 SLC41A1 SLC43A1 SLC44A1 SLC44A2 SLC44A4 SLC45A2 SLC46A1 SLC48A1 SLC4A11 SLC4A4 SLC5A2 SLC5A3 SLC5A9 SLC6A1 SLC6A14 SLC6A16 SLC6A17 SLC6A6 SLC7A11 SLC7A2 SLC7A7 SLC7A8 SLC8A2 SLC9A1 SLC9A2 SLC9A6 SLC9B2 SLCO1B3 SLCO4A1 STARD13 STARD4 STARD7 STRA6 SV2B TAP1 TAP2 TCIRG1 TCN1 TF TPCN1 TRPM3 TRPM4 TRPM5 TRPV5 TRPV6 TTYH1 TTYH3 UCP3
Column: jciinsight-10-174264-s248.xlsx-Table_S3-Unnamed_16; jciinsight-10-174264-s248.xlsx-Table_S3-Unnamed_17

Genes (1331): ABCC5 ABCG1 ABHD17C ABHD3 ABI1 ABLIM3 ABR ABRACL ABRAXAS2 ABTB2 ACAP2 ACAT2 ACER3 ACOT9 ACP5 ACSL3 ACSL5 ACTA2 ACTB ACTN1 ACTR2 ACTR3 ACVR1 ADAM10 ADAM17 ADAM22 ADAM28 ADAM9 ADAMTS12 ADAMTS6 ADAMTSL4 ADAR ADAT1 ADCY7 ADGRE5 ADGRG6 ADM ADSS2 AEBP1 AFAP1 AFG2A AGFG1 AGPAT4 AGPAT5 AHNAK2 AHR AHSA1 ALDOA ALOX5AP ALS2 AMBRA1 AMIGO2 AMPD3 ANKFN1 ANKRD27 ANKRD50 ANLN ANOS1 ANP32E ANTXR1 ANTXR2 ANXA1 ANXA11 ANXA2 ANXA5 AP2B1 AP2M1 AP3M2 AP4E1 APAF1 APLP2 APOBEC3C APOL1 ARAP3 ARF6 ARFIP1 ARHGAP26 ARHGAP42 ARHGDIB ARL4C ARL6IP1 ARL6IP6 ARL8B ARL9 ARMC9 ARPC1B ARPC2 ARPC3 ARPC5 ARPC5L ARRDC2 ASAP1 ASAP2 ASPH ASPHD2 ASPM ATAD2 ATG16L1 ATG7 ATL3 ATP10A ATP2A2 ATP2B4 ATP2C1 ATP2C2 ATP6V0D2 ATP6V1D ATP6V1E1 AURKA AXL B2M B4GALT5 BAK1 BARD1 BASP1 BATF BAX BAZ1A BCAR3 BCAS1 BCLAF3 BHLHE41 BICD1 BLM BLVRA BLZF1 BMAL2 BMP4 BMPR2 BORA BPGM BPNT1 BRCA1 BRCA2 BRIP1 BROX BST1 BST2 BTBD1 BTBD10 BTN2A2 BUB1 BUB1B BUB3 BUD31 BZW1 C14orf119 C19orf33 C1GALT1 C2CD3 C5orf34 CAB39 CABLES1 CACNB3 CALD1 CALHM5 CALU CAMK2G CAMK2N1 CAMSAP2 CAP1 CAPG CAPN2 CAPN5 CAPRIN2 CAPZA1 CAPZB CARD11 CASP10 CASP3 CAST CBFB CBX1 CBX3 CCDC146 CCL13 CCL20 CCN4 CCN6 CCNA2 CCNB1 CCNB2 CCNE1 CCNG2 CCT5 CD109 CD300A CD300LF CD55 CD58 CD82 CD9 CDA CDC123 CDC20 CDC23 CDC25B CDC25C CDC42SE1 CDC6 CDC7 CDC73 CDCA2 CDCA4 CDCA8 CDH11 CDH13 CDH2 CDH3 CDK1 CDK2 CDKN2B CDKN3 CDS1 CDYL CDYL2 CEACAM1 CELSR1 CEMIP CENPE CENPF CENPI CENPK CENPL CENPN CENPW CEP135 CEP55 CEP97 CERS5 CERS6 CETN2 CFL1 CHEK1 CHM CHML CHMP1B CHMP5 CHST11 CHSY3 CIAPIN1 CIP2A CKAP2 CKAP5 CKS1B CKS2 CLEC4A CLEC7A CLIC1 CLIC3 CLIP4 CLTC CMKLR2 CMTM3 CMTM6 CNIH4 CNOT6 CNOT8 COG4 COL12A1 COL16A1 COL17A1 COL1A1 COL22A1 COL24A1 COL3A1 COL5A1 COL5A2 COL6A3 COL7A1 COL8A1 COL8A2 COLGALT1 COQ10B CORIN CORO1C CORO2A CP CPA6 CPAP CPNE8 CPOX CPPED1 CRABP2 CRIP1 CRLF3 CSF2RA CSGALNACT2 CSNK1A1 CSTA CSTB CSTF2 CTDSPL CTNNA1 CTNNBL1 CTSA CTSB CTSC CTSK CTSS CTTN CTTNBP2NL CXCL10 CXCR4 CXorf38 CYB5B CYB5R2 CYP27C1 CYP2S1 CYP4F3 CYRIB CYTH1 DACT1 DAGLB DAPP1 DCBLD2 DCP2 DDAH2 DDX39A DDX41 DDX60 DDX60L DENND3 DEPDC1 DEPDC1B DGKH DGKI DGUOK DHCR24 DHCR7 DHFR DHRS9 DHX35 DHX8 DIAPH3 DIP2B DIS3 DKK1 DKK3 DLG1 DLGAP5 DNAAF11 DNAJA4 DNAJC13 DNAJC9 DNASE1L1 DNM1L DNMT1 DNTTIP1 DOCK5 DOCK9 DOK6 DOP1B DPY19L1 DPYSL3 DR1 DSN1 DST DTL DTX4 DTYMK DUOX1 DUOXA1 DUSP11 DUSP6 DUSP7 DYNC1I2 DYNC2I1 DYNLL1 DYNLT1 DYNLT3 E2F3 E2F7 E2F8 ECM1 ECT2 EDIL3 EDNRA EFHC2 EFNA5 EFNB2 EFR3A EGLN3 EIF2AK2 EIF4A3 EIF4G3 EIPR1 ELF4 ELK3 ELOC ELOVL6 EMB EMP2 EMP3 ENDOD1 ENO1 ENO2 ENOX1 ENTPD1 EPHA4 EPHX4 EPS8 EPSTI1 ERAP2 ERBIN ERCC6L ERI1 ERMP1 ERO1A ESCO1 ETNK1 ETV1 EXOC1 EXOC6B EYA2 F2R F5 FABP3 FADD FAM32A FANCA FANCD2 FANCI FAR2 FAS FAT1 FBXO32 FBXO34 FBXO45 FCHO2 FERMT3 FGD5 FGF1 FHDC1 FHL2 FHOD3 FIGNL1 FIRRM FKBP10 FLNA FMN1 FMNL2 FMR1 FN1 FOXF2 FOXL1 FOXM1 FRMD5 FRMD6 FRYL FSCN1 FTL FXYD5 G3BP2 GALNT10 GAPDH GAS2L3 GATA3 GBP2 GBP3 GBP5 GDPD3 GEMIN2 GINS1 GINS3 GJB2 GJB3 GJB6 GLA GLI2 GLI3 GMIP GNA15 GNAI2 GNB4 GNE GNPTAB GNS GOPC GPCPD1 GPD2 GPR137B GPR35 GPR68 GPRC5A GPSM2 GPX8 GRAMD2B GREB1L GRN GSDME GSS GSTO1 GTF2H3 GYS1 H1-5 H2AC6 H2BC21 H2BC5 H4C8 HARS2 HAUS8 HAVCR1 HAVCR2 HCCS HDGF HDIP1 HECW1 HELLS HENMT1 HEPH HERC6 HHIP HILPDA HIP1 HK1 HK2 HMCN1 HMGB2 HMGCR HMGN4 HMMR HNRNPAB HOMER3 HOPX HOXB2 HOXB3 HOXB7 HPGD HPS3 HPS5 HPSE HRH1 HS3ST1 HS3ST3A1 HSD17B6 HSF2BP HSP90AA1 HTATIP2 HTRA3 HTRA4 HYCC2 ICAM1 ID1 ID3 IDS IFI16 IFI27 IFI35 IFI44 IFI44L IFIH1 IFIT1 IFIT2 IFIT3 IFITM1 IFT54 IFT56 IGF2BP2 IGFBP3 IGFBP5 IK IKZF2 IL13RA1 IL1A IL1R2 IL1RAP IL1RN IL2RA IL2RG IL4R IL7 ILDR2 INF2 INPP4B INPP5F INTS2 INTU IQGAP1 IRAG1 IRAK2 IRAK3 IRF1 IRF9 IRS1 ISG15 ISLR IST1 ITCH ITGA11 ITGA2 ITGA3 ITGA5 ITGAM ITGB1 ITGB2 ITGB5 ITPR3 IWS1 JPT1 JRKL KCNJ2 KCNK1 KCNN4 KCTD10 KCTD5 KDM1B KDM2A KDM3A KERA KHDC4 KHDRBS1 KIAA0930 KIF11 KIF15 KIF18A KIF20A KIF23 KIF2C KIF4A KITLG KLF5 KLF7 KLHL3 KLHL6 KLK10 KLK6 KLK7 KNSTRN KPNA2 KPNA3 KPNA4 KYNU L3MBTL3 LACTB LAMA4 LAMB3 LAMC1 LAMP5 LAPTM5 LAYN LBH LDHA LEF1 LEMD1 LEO1 LETM2 LGALS1 LGALS3 LGALS3BP LGR5 LIMA1 LIMK2 LIMS1 LIPG LMNB1 LMNB2 LMO4 LNPK LOXL1 LPAR5 LPCAT1 LPCAT2 LPCAT4 LPP LRCH1 LRP8 LRRFIP1 LTBP1 LY6E LYN M6PR MACROH2A1 MAD2L1 MAGED2 MALL MANBAL MAP2K1 MAP3K2 MAP4K4 MAP4K5 MAP7D1 MAPK14 MAPK6 MARCO MARVELD1 MASTL MATN3 MBIP MBOAT1 MBOAT2 MCM10 MCM2 MCM3 MCM4 MCM6 MCU MCUB MEAK7 MED1 METTL8 MEX3B MFGE8 MFHAS1 MFSD6 MGLL MICA MICAL2 MICU1 MINDY2 MITD1 MKI67 MLKL MLLT3 MMP11 MMP14 MMP9 MNAT1 MND1 MOB1A MOCOS MOSPD2 MPHOSPH6 MPZL1 MPZL2 MR1 MREG MRPS35 MSLN MSMO1 MSN MSX2 MTBP MTFMT MTFR2 MTMR11 MTMR2 MX1 MX2 MXD1 MYD88 MYL12B MYL6 MYL9 MYO1E MYO9A MYOF N4BP1 NAB1 NADSYN1 NAGA NAP1L4 NCAPD2 NCAPG NCAPG2 NCAPH NCBP2 NCEH1 NCF2 NCK1 NCOA3 NDC80 NDE1 NDNF NDP NDRG1 NECAP2 NEIL3 NEK2 NEK6 NEMP1 NETO2 NFE2L1 NHS NINJ2 NKIRAS2 NLRC5 NMI NMT1 NMU NMUR2 NNMT NOD1 NOD2 NOX4 NPC1 NPL NPR3 NQO1 NREP NRIP3 NRP2 NSDHL NT5DC2 NT5E NUAK1 NUF2 NUP205 NUP93 NUSAP1 OAS1 OAS2 OAS3 OASL ODF2L OGFOD1 OIP5 OLFML2B OPN3 OPTN OSBPL10 OSBPL3 OSBPL8 OSGIN2 OSMR OSTF1 OTUD6B OXR1 OXSR1 P2RY2 P3H1 PABIR2 PABIR3 PAFAH1B2 PAICS PAK1 PAK2 PALLD PANX1 PARP14 PARP3 PARPBP PATL1 PBX4 PCDH7 PCED1B PCGF3 PCLAF PCSK6 PCTP PDCD10 PDCD6IP PDE10A PDLIM3 PDLIM5 PDLIM7 PDPN PEA15 PELI1 PFKP PGK1 PGM2 PHACTR2 PHACTR3 PHF14 PHF19 PHLDA3 PHTF2 PIAS3 PIEZO1 PIK3C2B PJA1 PKDCC PKIA PKM PLA2G15 PLA2G7 PLA2R1 PLAC8 PLAG1 PLAT PLAU PLEKHA5 PLEKHB2 PLEKHM1 PLIN3 PLK4 PLPP4 PLS3 PLXDC1 PLXNC1 PMAIP1 PML PNMA1 PNP PNPLA3 POC1B POFUT4 POGLUT2 POLB POLE2 POLQ POLR2G PON2 POSTN PPARG PPEF1 PPFIA1 PPFIA2 PPME1 PPP1R14C PPP3CA PPP3R1 PRDM1 PRDX1 PRKAA1 PRKCI PRR13 PRR5L PRRG1 PRRX1 PRTFDC1 PRXL2B PSEN1 PSMA1 PSMA4 PSMA5 PSMB8 PSMB9 PSMC4 PSMD1 PSMD11 PSMD14 PSMD2 PSMD7 PSPC1 PSRC1 PTGER2 PTGES PTGES3 PTGS2 PTK6 PTK7 PTPN1 PTPN12 PTPN22 PTPRE PTPRO PTTG1 PTTG1IP PXDN PYGB RAB10 RAB11A RAB12 RAB22A RAB31 RAB38 RAB3GAP2 RAB42 RAC1 RAC2 RACGAP1 RAD18 RAD21 RAD51 RAD51AP1 RAD54L RAE1 RAI14 RALA RALB RALBP1 RAP1B RAP2B RAPH1 RASA1 RASA2 RASGRF2 RBM12B RBM8A RBMS2 RCN1 RCN3 REEP3 REXO2 RFTN1 RFX5 RGS1 RGS10 RHBDL2 RHNO1 RHOC RHOF RIGI RIN2 RIT1 RLIM RMC1 RNASEL RND3 RNF145 RNF149 RNF19B RNF213 RNF24 RNF25 ROBO1 RP2 RPA3 RPE RPGRIP1L RPL39L RRAD RRAGC RRAS RSAD2 RTKN2 RUNX2 S100A10 S100A11 S100A13 S100A16 S100A4 S100A6 SACK1D SAE1 SAMD9 SAMD9L SASS6 SAT1 SBNO2 SCCPDH SCIN SDC1 SDR16C5 SEC14L2 SEC23A SELENOW SEM1 SEMA3C SEPTIN10 SEPTIN11 SEPTIN7 SEPTIN9 SERINC3 SERPINB9 SERPINH1 SESTD1 SFN SFT2D2 SFXN1 SFXN3 SGIP1 SGPP2 SH3KBP1 SH3PXD2A SHCBP1 SHISA2 SHISA5 SIM2 SIPA1L2 SIRAL1 SKAP2 SKIL SLAMF8 SLC12A2 SLC15A4 SLC16A1 SLC16A4 SLC16A5 SLC16A6 SLC1A1 SLC22A3 SLC24A3 SLC25A12 SLC25A24 SLC2A1 SLC2A3 SLC35A1 SLC37A1 SLC38A6 SLC39A1 SLC39A10 SLC44A1 SLC44A2 SLC4A11 SLC5A3 SLC6A1 SLC6A6 SLC71A2 SLC7A7 SLC9A1 SLC9A2 SLC9A6 SLC9B2 SLCO4A1 SLFN12 SLFN13 SLFN5 SLK SLPI SMAD3 SMC2 SMC4 SMC6 SMS SNAP23 SNAPC1 SNRPA SNRPB SNRPD1 SNRPG SNX27 SNX6 SOWAHC SP1 SP110 SP140L SPAG1 SPAG5 SPARC SPAST SPDL1 SPIN4 SPOCD1 SPOCK1 SPRED1 SPTLC2 SQLE SQOR SRI ST3GAL1 ST3GAL4 ST6GAL2 ST6GALNAC1 STAC STAMBPL1 STARD4 STAT1 STAT2 STAT6 STING1 STK10 STK26 STK3 STK38 STK4 STMN1 STRA6 STS STX4 STX6 STX7 STYK1 SUCNR1 SULF1 SULF2 SUMO1 SUN1 SYNC SYT11 SYTL2 TACC3 TAF1A TANC1 TANC2 TANK TAOK3 TAP1 TAP2 TBC1D2 TBCB TBK1 TBL1XR1 TBX19 TDRD7 TEAD3 TEC TFAP2A TFEC TFPI TFRC TGFB1 TGFB1I1 TGFB2 TGFBI TGFBR1 TGM2 TGOLN2 THSD7B THY1 TIGAR TIMELESS TIMM17A TIMMDC1 TIMP1 TM2D2 TMC6 TMC7 TMCC1 TMEM123 TMEM140 TMEM154 TMEM200A TMEM43 TMEM44 TMEM45B TMEM50A TMOD3 TMSB10 TMTC2 TMTC3 TNFAIP2 TNFAIP6 TNFRSF10A TNFRSF10D TNFRSF11B TNFSF10 TNFSF13B TNFSF15 TNIK TNS4 TOP2A TOP6BL TPD52L2 TPI1 TPM2 TPM4 TPRG1 TPX2 TRAK1 TRANK1 TREM1 TRIM14 TRIM16 TRIM22 TRIM38 TRIM59 TRIO TRIP10 TRIP12 TRIP13 TRPS1 TSC22D1 TSG101 TSPAN1 TSPAN15 TSPAN3 TSPAN5 TSPO TTC9 TTC9C TTF2 TTI2 TTLL5 TTYH3 TUBA1C TUBA4A TULP3 TWF2 TWIST1 TWSG1 TXN TXNDC9 TXNRD1 TYMS UACA UBA1 UBA6 UBAP2L UBASH3B UBC UBE2A UBE2C UBE2D1 UBE2I UBE2K UBE2S UBE2T UEVLD UHMK1 UNC5B UPP1 USP14 USP18 USP32 USP6NL UXS1 VAMP3 VAMP8 VASP VAV1 VCAN VCL VCPIP1 VDR VILL VKORC1L1 VPS41 VRK1 VSIG2 WDHD1 WDR1 WDR26 WNK1 XAF1 XPO1 XPO6 XRCC4 XRCC5 XYLT1 YAP1 YIPF1 YOD1 YWHAB YWHAZ ZBTB1 ZC2HC1A ZC3HAV1 ZDHHC20 ZDHHC3 ZDHHC7 ZFHX4 ZMAT2 ZMPSTE24 ZMYM1 ZMYND8 ZNF185 ZNF207 ZNF211 ZNF217 ZNF230 ZNF267 ZNF274 ZNF462 ZNF532 ZNF827 ZNFX1 ZNRF1 ZWINT
Column: jciinsight-10-174264-s248.xlsx-Table_S4a-Table_S4a_Consistent_gene_expression_in_normal_pancreas

Genes (562): ABHD17C ABHD3 ABI1 ABLIM3 ACAT2 ACER3 ACSL3 ACSL5 ADAM10 ADAM28 ADAM9 ADGRE5 ADGRG6 ADSS2 AFG2A AGFG1 AGPAT5 AHNAK2 AHR AHSA1 ALDOA ANKRD27 ANLN ANXA11 ANXA2 AP2B1 APLP2 ARF6 ARFIP1 ARHGAP26 ARL6IP1 ARPC3 ARPC5L ASAP2 ASPH ASPHD2 ASPM ATAD2 ATG16L1 ATP2C1 ATP2C2 ATP6V1D AURKA B4GALT5 BAK1 BARD1 BAZ1A BCAR3 BCAS1 BCLAF3 BLM BLZF1 BMAL2 BMP4 BORA BPNT1 BRCA1 BRCA2 BRIP1 BROX BTBD10 BUB1 BUB1B BUB3 BZW1 C1GALT1 CAB39 CABLES1 CAMK2G CAMK2N1 CAPN2 CAPN5 CAPZA1 CARD11 CASP10 CASP3 CAST CBX3 CCL20 CCNA2 CCNB1 CCNB2 CCT5 CD55 CD58 CD82 CD9 CDA CDC20 CDC25B CDC6 CDC73 CDCA2 CDCA4 CDCA8 CDH3 CDK1 CDK2 CDKN3 CDS1 CEACAM1 CELSR1 CENPE CENPF CENPK CENPL CENPN CENPW CEP55 CERS6 CHEK1 CHMP5 CIP2A CKAP2 CKAP5 CKS1B CKS2 CLIC1 CLIC3 CMTM6 CNOT6 COL17A1 CORO2A CP CPOX CRIP1 CSNK1A1 CSTB CSTF2 CTNNA1 CTTN CYB5B CYP2S1 CYP4F3 CYRIB DAPP1 DDX39A DDX60 DEPDC1 DEPDC1B DGUOK DHCR24 DHCR7 DHFR DHRS9 DIP2B DIS3 DKK1 DLG1 DLGAP5 DNAAF11 DNAJA4 DNASE1L1 DNTTIP1 DOCK9 DSN1 DTL DTX4 DUSP6 E2F7 E2F8 ECT2 EFHC2 EFNA5 EFNB2 EGLN3 EIPR1 ELF4 ELOC ELOVL6 EMB EMP2 ENDOD1 ENO1 EPHA4 EPS8 ERBIN ERCC6L ERMP1 ERO1A ESCO1 ETNK1 EXOC1 F5 FANCD2 FANCI FAR2 FAT1 FBXO34 FBXO45 FHDC1 FIGNL1 FIRRM FMN1 FOXL1 FRYL FXYD5 G3BP2 GAPDH GAS2L3 GBP3 GINS1 GJB3 GNE GPD2 GPR35 GPRC5A GPSM2 GREB1L GSS H1-5 H2AC6 H2BC21 H2BC5 HAVCR1 HCCS HDGF HELLS HENMT1 HERC6 HK2 HMGB2 HMGCR HMMR HNRNPAB HPGD HPS3 HPSE HS3ST1 HSP90AA1 HTATIP2 HYCC2 ID1 IFI27 IFIH1 IFT54 IGF2BP2 IKZF2 IL1A IL1R2 IL1RAP IL1RN IL2RG IL7 INF2 INPP4B INTS2 IQGAP1 IRAK2 ITGA2 ITGA3 ITPR3 IWS1 JPT1 KCNK1 KCNN4 KCTD5 KDM3A KHDC4 KIF11 KIF15 KIF18A KIF20A KIF23 KIF2C KIF4A KITLG KLF5 KLK10 KLK6 KLK7 KNSTRN KPNA2 KPNA4 KYNU LAMB3 LDHA LEMD1 LETM2 LGALS3 LGALS3BP LGR5 LIMA1 LMNB1 LMNB2 LMO4 LNPK LPAR5 LPCAT4 LRP8 LRRFIP1 LY6E MACROH2A1 MAD2L1 MALL MANBAL MASTL MBIP MBOAT1 MBOAT2 MCM10 MCM2 MCM3 MCM4 MCU MEAK7 MFSD6 MGLL MKI67 MNAT1 MND1 MOCOS MPHOSPH6 MPZL2 MREG MRPS35 MSLN MSMO1 MSX2 MTBP MTFR2 MTMR11 MX1 MXD1 MYD88 MYL12B NAB1 NADSYN1 NAP1L4 NCAPD2 NCAPG NCAPG2 NCAPH NCBP2 NCEH1 NCK1 NDC80 NDE1 NEIL3 NEK2 NEMP1 NHS NMI NPC1 NQO1 NSDHL NT5E NUF2 NUP205 NUSAP1 OAS1 OSBPL3 OTUD6B OXR1 P2RY2 PAFAH1B2 PAICS PAK1 PARPBP PCLAF PCSK6 PDCD10 PDCD6IP PELI1 PFKP PGK1 PHACTR3 PIK3C2B PKM PLAC8 PLAG1 PLEKHA5 PLEKHB2 PLEKHM1 PLK4 PNP POC1B POLB POLE2 POLQ PON2 PPARG PPP3CA PRDX1 PRKAA1 PRKCI PRR13 PRRG1 PRXL2B PSEN1 PSMA4 PSMA5 PSMB8 PSMC4 PSMD1 PSMD14 PTGES3 PTGS2 PTK6 PTPN12 PTTG1 PTTG1IP PYGB RAB10 RAB11A RAB3GAP2 RAC1 RACGAP1 RAD18 RAD21 RAD51AP1 RAE1 RAPH1 RBM8A RFX5 RHBDL2 RHNO1 RMC1 RPA3 RPE RPL39L RTKN2 S100A10 S100A11 S100A16 S100A4 S100A6 SAMD9 SCCPDH SCIN SDR16C5 SEM1 SEPTIN10 SEPTIN9 SFN SGPP2 SHCBP1 SIM2 SLC12A2 SLC16A4 SLC16A5 SLC1A1 SLC22A3 SLC25A24 SLC2A1 SLC35A1 SLC37A1 SLC39A1 SLC4A11 SLC9A2 SLC9B2 SLCO4A1 SLFN13 SLK SLPI SMAD3 SMC2 SMC4 SMS SNRPD1 SNRPG SNX27 SOWAHC SP140L SPAG1 SPAG5 SPAST SPIN4 SPTLC2 SQLE SQOR SRI ST3GAL1 ST6GALNAC1 STAMBPL1 STARD4 STAT6 STK26 STS STYK1 SUCNR1 SUMO1 SUN1 TACC3 TAF1A TAOK3 TAP1 TBK1 TBL1XR1 TDRD7 TFAP2A TFPI TFRC TGOLN2 TIMELESS TIMM17A TMC6 TMC7 TMCC1 TMEM123 TMEM154 TMEM45B TMEM50A TMOD3 TMTC2 TNFRSF10D TNFRSF11B TNFSF10 TNFSF15 TNIK TNS4 TOP2A TOP6BL TPI1 TPRG1 TPX2 TRAK1 TRIM14 TRIM16 TRIP10 TRIP13 TSG101 TSPAN1 TSPAN15 TSPAN3 TSPO TTC9 TTF2 TUBA1C TUBA4A TXN TXNDC9 TXNRD1 UBA6 UBASH3B UBE2C UBE2K UBE2S UBE2T UHMK1 USP6NL VAMP8 VASP VILL VKORC1L1 VSIG2 XPO1 XRCC4 XRCC5 YOD1 YWHAB YWHAZ ZDHHC20 ZDHHC3 ZDHHC7 ZMPSTE24 ZMYM1 ZMYND8 ZNF185 ZNF217 ZNF274 ZWINT
Column: jciinsight-10-174264-s248.xlsx-Table_S4a-Unnamed_2

Genes (385): ABCA12 ABCA13 ABCC3 ABHD2 ACBD3 ACP6 ACTL6A ACTN4 ADAP1 ADGRF1 ADGRF4 AGPS AGR2 AGR3 ANKRD22 ANXA10 ANXA3 AOC1 AP1S3 AQP5 AREG ARHGAP11A ARL14 ATIC ATP10B ATP11A ATP11B B3GNT3 B3GNT5 B4GALT4 BACE2 BAIAP2L1 BCL2L1 BCL2L15 BHLHE40 BIRC3 BZW2 C1orf116 CA9 CALML4 CANT1 CAPN1 CAPN9 CAPRIN1 CASP8 CBLC CCDC68 CD2AP CD47 CDC42BPA CDC42BPB CDCA7 CDCP1 CDH17 CDK7 CEACAM5 CEACAM6 CENPU CGN CHMP2A CHRNA5 CKAP2L CLDN12 CLDN18 CLDN2 CLDN23 CLDN4 CLTB CNNM4 COG7 COP1 COXFA4L3 CPD CPSF3 CRAMP1 CRYBG1 CTSE CXCL5 CYP2C18 DARS2 DIAPH1 DMBT1 DNAH2 DNM2 DOK4 DPP3 DSCC1 DSG3 DTX3L DUOX2 DUS4L DYNC2H1 EBP EDAR EFNA1 EFNA4 EHF EIF6 ELF3 EMG1 EPB41L1 EPHA2 EPPK1 EPS8L1 EPS8L2 ERBB2 EREG ETHE1 EXPH5 EZH2 F3 FA2H FAM111A FAM111B FAM3D FAM81A FAM91A1 FDPS FERMT1 FLNB FOXQ1 FRK FSAF1 FUT2 FUT3 FXYD3 GABRP GALE GALNT12 GALNT3 GALNT6 GCNT3 GDA GEN1 GFUS GIPC1 GOLM1 GPX2 GRHL1 GSDMB HDAC1 HKDC1 HMGCS1 HOXA13 IDH1 IGF2BP3 IL18 IL20RB INAVA IRF6 ISG20L2 ITGA6 ITGB4 JKAMP JUP KCNE3 KIF13B KIF14 KNTC1 KRAS KRT16 KRT18 KRT19 KRT23 KRT7 KRT8 LACTB2 LAD1 LAMA3 LAMC2 LASP1 LCN2 LGALS4 LGALS9 LIPH LMO7 LRP10 LRRC1 LRRC8A LSG1 LYPD3 LYZ MACC1 MAL2 MCM8 MELK MELTF MET MGAT4B MLPH MMP1 MMP12 MMP13 MMP28 MMP7 MPZL3 MSH2 MST1R MUC1 MUC13 MUC16 MUC17 MUC20 MUC4 MUC5B MUCL3 MVP MYEOV MYL12A MYO6 NAPG NBEAL2 NDC1 NECTIN4 NET1 NFE2L3 NIF3L1 NIPA2 NLN NR2C1 NRG3 NSUN2 NUMB NUP107 NUP155 NUP37 NUP62CL OCIAD2 ORC2 ORMDL2 PABPC1 PALB2 PARN PARP12 PARP4 PARP9 PCDH1 PCNA PDZK1IP1 PERP PEX11B PGM2L1 PHLDA2 PI3 PKP3 PLA2G4A PLAAT3 PLBD1 PLEK2 PLEKHA6 PLEKHA7 PLS1 PMEPA1 POF1B PPL PPP4R1 PRC1 PRKCD PRPF40A PRR15 PRRC2C PRRG4 PSCA PSMA3 PSMB3 PSMD8 PTBP3 PTPRH PTPRJ PTPRR QSOX1 RAB25 RAB27B RABGAP1L RBBP8 RBM41 RCC2 REEP4 RHPN2 RIPK3 RNF128 RNF39 RPN1 RRM2 RTP4 S100A14 S100A2 S100P SACK1A SACK1B SACK1H SAMD12 SCEL SCNN1A SERINC2 SERPINA1 SERPINB2 SERPINB5 SFR1 SFTA2 SGPL1 SH2D4A SHROOM3 SINHCAF SLC12A7 SLC25A13 SLC26A9 SLC35C1 SLC35F2 SLC39A11 SLC44A4 SLC6A14 SLC7A11 SMAGP SMURF1 SORD SPAG17 SPATA17 SPC25 SPDEF SPINK5 SPINT2 SRD5A3 ST14 STEAP1 STIL STK24 STK31 STK38L STK39 STRIP2 SULT1C2 TACSTD2 TAGLN2 TALDO1 TAX1BP1 TCF7L2 TCN1 TDRKH TES TFCP2L1 TFF1 TFF2 TGFA TGIF1 TJP3 TLCD1 TM4SF1 TMC5 TMEM141 TMEM171 TMEM182 TMEM54 TMEM62 TMEM87B TMEM92 TMPRSS3 TMPRSS4 TNFRSF10B TNFRSF21 TOPBP1 TOR1B TOX3 TRIM29 TRIM31 TRPM4 TSN TSPAN8 TTK TTLL12 TUFT1 USH1C USP54 UTP25 VANGL1 VEZT VNN1 VSIG1 WDR12 WFDC2 YTHDF1 ZDHHC13 ZDHHC5 ZG16B ZWILCH
Column: jciinsight-10-174264-s248.xlsx-Table_S4a-Unnamed_4

Genes (769): ABCC5 ABCG1 ABR ABRACL ABRAXAS2 ABTB2 ACAP2 ACOT9 ACP5 ACTA2 ACTB ACTN1 ACTR2 ACTR3 ACVR1 ADAM17 ADAM22 ADAMTS12 ADAMTS6 ADAMTSL4 ADAR ADAT1 ADCY7 ADM AEBP1 AFAP1 AGPAT4 ALOX5AP ALS2 AMBRA1 AMIGO2 AMPD3 ANKFN1 ANKRD50 ANOS1 ANP32E ANTXR1 ANTXR2 ANXA1 ANXA5 AP2M1 AP3M2 AP4E1 APAF1 APOBEC3C APOL1 ARAP3 ARHGAP42 ARHGDIB ARL4C ARL6IP6 ARL8B ARL9 ARMC9 ARPC1B ARPC2 ARPC5 ARRDC2 ASAP1 ATG7 ATL3 ATP10A ATP2A2 ATP2B4 ATP6V0D2 ATP6V1E1 AXL B2M BASP1 BATF BAX BHLHE41 BICD1 BLVRA BMPR2 BPGM BST1 BST2 BTBD1 BTN2A2 BUD31 C14orf119 C19orf33 C2CD3 C5orf34 CACNB3 CALD1 CALHM5 CALU CAMSAP2 CAP1 CAPG CAPRIN2 CAPZB CBFB CBX1 CCDC146 CCL13 CCN4 CCN6 CCNE1 CCNG2 CD109 CD300A CD300LF CDC123 CDC23 CDC25C CDC42SE1 CDC7 CDH11 CDH13 CDH2 CDKN2B CDYL CDYL2 CEMIP CENPI CEP135 CEP97 CERS5 CETN2 CFL1 CHM CHML CHMP1B CHST11 CHSY3 CIAPIN1 CLEC4A CLEC7A CLIP4 CLTC CMKLR2 CMTM3 CNIH4 CNOT8 COG4 COL12A1 COL16A1 COL1A1 COL22A1 COL24A1 COL3A1 COL5A1 COL5A2 COL6A3 COL7A1 COL8A1 COL8A2 COLGALT1 COQ10B CORIN CORO1C CPA6 CPAP CPNE8 CPPED1 CRABP2 CRLF3 CSF2RA CSGALNACT2 CSTA CTDSPL CTNNBL1 CTSA CTSB CTSC CTSK CTSS CTTNBP2NL CXCL10 CXCR4 CXorf38 CYB5R2 CYP27C1 CYTH1 DACT1 DAGLB DCBLD2 DCP2 DDAH2 DDX41 DDX60L DENND3 DGKH DGKI DHX35 DHX8 DIAPH3 DKK3 DNAJC13 DNAJC9 DNM1L DNMT1 DOCK5 DOK6 DOP1B DPY19L1 DPYSL3 DR1 DST DTYMK DUOX1 DUOXA1 DUSP11 DUSP7 DYNC1I2 DYNC2I1 DYNLL1 DYNLT1 DYNLT3 E2F3 ECM1 EDIL3 EDNRA EFR3A EIF2AK2 EIF4A3 EIF4G3 ELK3 EMP3 ENO2 ENOX1 ENTPD1 EPHX4 EPSTI1 ERAP2 ERI1 ETV1 EXOC6B EYA2 F2R FABP3 FADD FAM32A FANCA FAS FBXO32 FCHO2 FERMT3 FGD5 FGF1 FHL2 FHOD3 FKBP10 FLNA FMNL2 FMR1 FN1 FOXF2 FOXM1 FRMD5 FRMD6 FSCN1 FTL GALNT10 GATA3 GBP2 GBP5 GDPD3 GEMIN2 GINS3 GJB2 GJB6 GLA GLI2 GLI3 GMIP GNA15 GNAI2 GNB4 GNPTAB GNS GOPC GPCPD1 GPR137B GPR68 GPX8 GRAMD2B GRN GSDME GSTO1 GTF2H3 GYS1 H4C8 HARS2 HAUS8 HAVCR2 HDIP1 HECW1 HEPH HHIP HILPDA HIP1 HK1 HMCN1 HMGN4 HOMER3 HOPX HOXB2 HOXB3 HOXB7 HPS5 HRH1 HS3ST3A1 HSD17B6 HSF2BP HTRA3 HTRA4 ICAM1 ID3 IDS IFI16 IFI35 IFI44 IFI44L IFIT1 IFIT2 IFIT3 IFITM1 IFT56 IGFBP3 IGFBP5 IK IL13RA1 IL2RA IL4R ILDR2 INPP5F INTU IRAG1 IRAK3 IRF1 IRF9 IRS1 ISG15 ISLR IST1 ITCH ITGA11 ITGA5 ITGAM ITGB1 ITGB2 ITGB5 JRKL KCNJ2 KCTD10 KDM1B KDM2A KERA KHDRBS1 KIAA0930 KLF7 KLHL3 KLHL6 KPNA3 L3MBTL3 LACTB LAMA4 LAMC1 LAMP5 LAPTM5 LAYN LBH LEF1 LEO1 LGALS1 LIMK2 LIMS1 LIPG LOXL1 LPCAT1 LPCAT2 LPP LRCH1 LTBP1 LYN M6PR MAGED2 MAP2K1 MAP3K2 MAP4K4 MAP4K5 MAP7D1 MAPK14 MAPK6 MARCO MARVELD1 MATN3 MCM6 MCUB MED1 METTL8 MEX3B MFGE8 MFHAS1 MICA MICAL2 MICU1 MINDY2 MITD1 MLKL MLLT3 MMP11 MMP14 MMP9 MOB1A MOSPD2 MPZL1 MR1 MSN MTFMT MTMR2 MX2 MYL6 MYL9 MYO1E MYO9A MYOF N4BP1 NAGA NCF2 NCOA3 NDNF NDP NDRG1 NECAP2 NEK6 NETO2 NFE2L1 NINJ2 NKIRAS2 NLRC5 NMT1 NMU NMUR2 NNMT NOD1 NOD2 NOX4 NPL NPR3 NREP NRIP3 NRP2 NT5DC2 NUAK1 NUP93 OAS2 OAS3 OASL ODF2L OGFOD1 OIP5 OLFML2B OPN3 OPTN OSBPL10 OSBPL8 OSGIN2 OSMR OSTF1 OXSR1 P3H1 PABIR2 PABIR3 PAK2 PALLD PANX1 PARP14 PARP3 PATL1 PBX4 PCDH7 PCED1B PCGF3 PCTP PDE10A PDLIM3 PDLIM5 PDLIM7 PDPN PEA15 PGM2 PHACTR2 PHF14 PHF19 PHLDA3 PHTF2 PIAS3 PIEZO1 PJA1 PKDCC PKIA PLA2G15 PLA2G7 PLA2R1 PLAT PLAU PLIN3 PLPP4 PLS3 PLXDC1 PLXNC1 PMAIP1 PML PNMA1 PNPLA3 POFUT4 POGLUT2 POLR2G POSTN PPEF1 PPFIA1 PPFIA2 PPME1 PPP1R14C PPP3R1 PRDM1 PRR5L PRRX1 PRTFDC1 PSMA1 PSMB9 PSMD11 PSMD2 PSMD7 PSPC1 PSRC1 PTGER2 PTGES PTK7 PTPN1 PTPN22 PTPRE PTPRO PXDN RAB12 RAB22A RAB31 RAB38 RAB42 RAC2 RAD51 RAD54L RAI14 RALA RALB RALBP1 RAP1B RAP2B RASA1 RASA2 RASGRF2 RBM12B RBMS2 RCN1 RCN3 REEP3 REXO2 RFTN1 RGS1 RGS10 RHOC RHOF RIGI RIN2 RIT1 RLIM RNASEL RND3 RNF145 RNF149 RNF19B RNF213 RNF24 RNF25 ROBO1 RP2 RPGRIP1L RRAD RRAGC RRAS RSAD2 RUNX2 S100A13 SACK1D SAE1 SAMD9L SASS6 SAT1 SBNO2 SDC1 SEC14L2 SEC23A SELENOW SEMA3C SEPTIN11 SEPTIN7 SERINC3 SERPINB9 SERPINH1 SESTD1 SFT2D2 SFXN1 SFXN3 SGIP1 SH3KBP1 SH3PXD2A SHISA2 SHISA5 SIPA1L2 SIRAL1 SKAP2 SKIL SLAMF8 SLC15A4 SLC16A1 SLC16A6 SLC24A3 SLC25A12 SLC2A3 SLC38A6 SLC39A10 SLC44A1 SLC44A2 SLC5A3 SLC6A1 SLC6A6 SLC71A2 SLC7A7 SLC9A1 SLC9A6 SLFN12 SLFN5 SMC6 SNAP23 SNAPC1 SNRPA SNRPB SNX6 SP1 SP110 SPARC SPDL1 SPOCD1 SPOCK1 SPRED1 ST3GAL4 ST6GAL2 STAC STAT1 STAT2 STING1 STK10 STK3 STK38 STK4 STMN1 STRA6 STX4 STX6 STX7 SULF1 SULF2 SYNC SYT11 SYTL2 TANC1 TANC2 TANK TAP2 TBC1D2 TBCB TBX19 TEAD3 TEC TFEC TGFB1 TGFB1I1 TGFB2 TGFBI TGFBR1 TGM2 THSD7B THY1 TIGAR TIMMDC1 TIMP1 TM2D2 TMEM140 TMEM200A TMEM43 TMEM44 TMSB10 TMTC3 TNFAIP2 TNFAIP6 TNFRSF10A TNFSF13B TPD52L2 TPM2 TPM4 TRANK1 TREM1 TRIM22 TRIM38 TRIM59 TRIO TRIP12 TRPS1 TSC22D1 TSPAN5 TTC9C TTI2 TTLL5 TTYH3 TULP3 TWF2 TWIST1 TWSG1 TYMS UACA UBA1 UBAP2L UBC UBE2A UBE2D1 UBE2I UEVLD UNC5B UPP1 USP14 USP18 USP32 UXS1 VAMP3 VAV1 VCAN VCL VCPIP1 VDR VPS41 VRK1 WDHD1 WDR1 WDR26 WNK1 XAF1 XPO6 XYLT1 YAP1 YIPF1 ZBTB1 ZC2HC1A ZC3HAV1 ZFHX4 ZMAT2 ZNF207 ZNF211 ZNF230 ZNF267 ZNF462 ZNF532 ZNF827 ZNFX1 ZNRF1
Column: jciinsight-10-174264-s248.xlsx-Table_S4a-Unnamed_6

Paper: PMC11949049 (part 1 of 12)
